Paper: PMC3916122
Gene lists read by software from the paper's tables and supplementary files (Rummagene). Names were converted to human gene symbols, whatever the organism studied; row order is not kept.

Column: jcmm0018-0104.nxml--Unnamed_0
Caption: of the AllPrep ARN/ADN/protein kit (Qiagen, Valencia, CA, USA). cDNA synthesis was performed with **1**  List of primersALPLDLX5RUNX2OSXPPARγ2FABP4COL10A1CNN1SM22ANANOGSOX2OCT4AELN
Genes (9): ALPL CNN1 COL10A1 DLX5 ELN FABP4 NANOG RUNX2 SOX2
